Paper: PMC10757701
Source: Rummagene, which extracts columns of genes from supplementary tables. Genes are given as human symbols even where the study used another organism, and not in the table's order.

Column: 10695_2023_Article_1267.nxml--Group
Caption: from a private farm in the Kafrelsheikh area and received in two plastic tanks (**1**)  Description of the experimental groups of Nile tilapia reared in water salinity and ammonia exposureG1G2G3G4G5G6G7G8
Genes (6): BAG6, C6orf47, CLIC1, GPANK1, MSH5, PRB3
